Paper: PMC4384623
Source: Rummagene, which extracts columns of genes from supplementary tables. Genes are given as human symbols even where the study used another organism, and not in the table's order.

Column: e-71-00o86.pdf-1-Unnamed_0
Genes (14): SUPT20H, HMX1, C7, C6, C4A, C3, C9, RLN2, H1-0, C2, HSPB8, PLAC8, C12orf57, C5
